Source: Rummagene, which extracts columns of genes from supplementary tables. Genes are given as human symbols even where the study used another organism, and not in the table's order.

Genes (24): ALKBH2, BAX, BCL2A1, CAPN2, CASP3, CDX4, CYCS, DTL, FGF7, FMOD, FST, GAPDH, GHSR, GLUL, HSD3B1, ID4, MAP2K2, MAPK10, MGST3, SLC15A2, SSX2IP, TBX18, TMEM178B, TUBA1A
Column: 40104_2025_1203_MOESM1_ESM.docx-0-Gene

Paper: PMC12103047
